Paper: PMC8885828
Gene lists read by software from the paper's tables and supplementary files (Rummagene). Names were converted to human gene symbols, whatever the organism studied; row order is not kept.

Column: 41420_2022_883_MOESM7_ESM.docx-1-Transcription_factor
Caption: expression as compared to tumors without EIF4EBP1 copy number gain (Fig. 1B and Table **S1**)  Supplementary Tables
Genes (6): E2F1, ETS1, FOXM1, HIF1A, JUN, MYBL2
